Source: Rummagene, which extracts columns of genes from supplementary tables. Genes are given as human symbols even where the study used another organism, and not in the table's order.

Genes (65): APOBEC3B, ATF7, ATP4A, BLOC1S6, CACNA1B, CD1E, CIAO1, CLK1, CLPTM1L, CMTR1, COL9A1, CPN1, DCP1A, DENND1A, DPH3, DTNBP1, EIF4H, ERGIC3, FBXL20, FERMT2, FGFR2, FHIT, GHRHR, GLMN, HIGD1A, IBSP, IL12A, IPO4, LRRC20, MAP4, MC4R, MCPH1, MME, MPIG6B, NELFB, NHLRC2, NPBWR1, NPPA, NRG1, PABPC1L, PCNT, PDPR, PLEKHG2, PPIP5K1, RARS1, SCN5A, SHF, SLC22A23, SLC46A1, SLC8A3, SPG7, STK38L, SULF2, TAGLN2, TMX4, TPD52L1, TRA2B, TRAM1L1, TRD, TUBGCP3, VPS36, WBP1, WDR20, WDR87, ZNF397
Column: ajas-26-1-19-2.nxml--Gene_symbol
Caption: tan and lightcyan module, respectively. Network properties of the top-ranking genes are shown in **Table 3**  The significant genes in the red, tan and lightcyan modules for marbling scoreGLMNRARS-FERMT2CLK1TXNDC13ERGIC3C10H15orf44WBP1FHITSPG7STK38LSHFAPOBEC3BLRRC20SULF2PCNTSFRS10CPN1SLC8A3LOC407199TRDPLEKHG2Leucine-rich alpha-2-glycoprotein 1COL9A1FTSJD2HISPPD2AC6orf25NRG1GHRHRFBXL20FGFR2WDR20CIAO1ATP4ADTNBP1NPPACOBRA1TRAM1L1DPH3LOC513740CLPTM1LVPS36IBSPTUBGCP3TAGLN2SLC46A1PABPC1LLOC532698MMEATF7CACNA1BSLC22A23LOC100196901DENND1AIPO4EIF4HCD1ELOC529859---SCN5ADCP1AZNF397NPBWR1NHLRC2WDR87PDPRMAP4TPD52L1MCPH1LOC615412IL12AMC4RHIGD1APLDN

Paper: PMC4093059
